Paper: PMC11612642
Source: Rummagene, which extracts columns of genes from supplementary tables. Genes are given as human symbols even where the study used another organism, and not in the table's order.

Column: 24084Supplementary_tables.pdf-1-GeneName
Genes (41): KRT1, KRT10, KRT13, KRT14, KRT15, KRT16, KRT17, KRT18, KRT19, KRT2, KRT20, KRT23, KRT24, KRT25, KRT27, KRT3, KRT31, KRT32, KRT33B, KRT34, KRT36, KRT37, KRT4, KRT40, KRT5, KRT6A, KRT6B, KRT6C, KRT7, KRT73, KRT74, KRT75, KRT76, KRT78, KRT79, KRT8, KRT80, KRT81, KRT85, KRT86, KRT9

Column: 24084Supplementary_tables.pdf-2-KRT222
Genes (11): KRTAP1-5, KRTAP11-1, KRTAP13-2, KRTAP17-1, KRTAP19-1, KRTAP2-3, KRTAP3-1, KRTAP5-10, KRTAP5-7, KRTAP5-8, KRTAP5-9
